Source: Rummagene, which extracts columns of genes from supplementary tables. Genes are given as human symbols even where the study used another organism, and not in the table's order.

Genes (1030): DLL1, LCAT, SBSN, LAMP1, PSG5, POFUT4, MBL2, NOMO1, CFB, APEH, ILK, AOC3, IGL, MTAP, NUCB1, CPVL, PTGDS, DSC2, TNPO1, DDAH2, MYH9, PON3, ACE, SAA2, PCBP1, FGFR1, IGF2R, C1RL, CRK, SYTL4, GALT, PMEL, PTPRB, IGF2, CDHR2, PEPD, SAA4, FYRD1, TIMP2, TSN, PEAR1, STAB2, LMAN1, DEFA1, GAS6, TPM4, BTK, DNM1L, LEPR, PCDH1, MOB1A, STAB1, CFHR2, TERT, DPM3, PPP1CA, MYH6, GP5, PAK2, OSTF1, DCUN1D1, BCAM, FBLN5, MRS2, ITIH2, PPIA, SERPINF1, MYL6B, TWF2, S100A6, PDE5A, ADA2, CD177, BID, RPE, PTPA, APLP1, APOA1, IGK, CD5L, IMPA1, ILF2, DCTN1, LAMA4, FYB1, INF2, HAGH, EXT1, RBBP6, LOXL3, HABP2, PSMD6, TPP1, MSTN, UFC1, FOLR2, DDI2, GALNS, MCTS1, AP2B1, F13A1, A1BG, C19orf33, EPS15, BRK1, AHSP, HEBP1, PRG3, EEF2, HNRNPK, SELL, LDHA, DDB1, FABP4, FKBP2, AOC2, DAPP1, PTK2, CPNE1, DDR1, NCAN, NCAM1, PTGR1, IFI30, CPNE2, FSTL1, TPT1, PDIA4, TKT, ECM2, SNX6, GRHPR, FYN, FMOD, CDHR5, PSG7, DSC1, BST1, PTPRM, TAF2, COPA, THOP1, CD248, FABP5, MUC5B, IST1, CILP2, RPIA, MXRA5, EPHA1, VAPA, MGP, CPN2, PEF1, TGM2, CD48, VCAM1, NPC2, ASGR2, LIPE, NTRK2, ITIH3, CHAD, GP1BA, LIMS1, MEGF6, JAG2, AXL, TAOK1, TYRP1, SCN2A, GOLM1, SELENOP, HEXA, UFM1, EFEMP1, SDC4, NIT2, POTEI, FSCN1, ROBO4, AHCY, PARD3B, PA2G4, VMO1, RAP1GDS1, PROZ, HEPH, APOC4, TFF2, CCN2, KLK6, NCKAP1, FETUB, CAPZB, BZW1, OSCAR, EFNB2, INHBC, PCDH9, ALDOC, FCN3, IL18, DCN, AP2A1, RRBP1, MEGF8, GSTM2, LRRN1, PROC, CLSTN1, CD36, HPRT1, CRLF3, PGAM1, GMPR2, MEP1B, NEGR1, PSG1, VASN, CCL15, NID2, EHD1, CNTN1, SUSD2, CNN2, RGMA, BHMT, OAF, CBLN4, CLIC1, ATF6B, PIMREG, ITLN1, FLII, TGFB1, CDON, APOD, ACTB, EPHB4, HLA-DPA1, SPTBN1, DPYD, CBR1, APOL1, PARVB, DSG2, ASPG, XPO7, TWSG1, VCAN, RAB7A, UBE2M, C1R, LRP1B, LRP11, ECI1, NAGK, PEA15, JCHAIN, DOK3, MSLN, XYLT2, LAMA2, SMPD1, SEPTIN6, LPA, GRB2, SRC, BPNT1, FHL1, SRGN, PAEP, GP1BB, HK1, CSK, ROCK2, MUC1, SUMO2, NRP2, NQO2, CNTN6, ANXA3, DOCK1, MOGS, RAB14, SPON2, MIF, PGK1, APOA2, PODN, ABI1, KIF5B, MCAM, SERPINE1, MYDGF, CD59, ABCD2, ITIH5, MSRA, MMP2, FBN1, CR1, JAG1, EPHA7, HYOU1, CCN6, EHD3, L1CAM, EIF3B, RAN, PPIF, PTPRF, MYL1, THRB, HCLS1, PRDX4, CR1L, PARVA, ISM2, ICAM2, FOLR3, SEPTIN4, PPP2R1A, MYG1, GKN1, SPON1, CSF1R, TXNL1, UBN1, DNER, CD1C, DCXR, MT-CYB, LAMP2, NIT1, MYH11, ACYP1, AP1B1, BAZ1B, LYNX1, UBA1, ANXA1, MMP3, TIMD4, LEP, CALR, NELL2, CHGB, GGT5, CYCS, HPCA, PSMD1, LY96, MATN2, KLK7, DPEP2, PSMD5, PSG3, COPS6, PTGFRN, PRDX1, PTPRC, SEPTIN5, RIDA, NDST1, LDLR, SDK2, ACY1, ADH5, CNST, ELOC, OTC, PKD1, ACTA1, ITIH4, UBXN1, CD14, LTBP2, CPT1C, ITM2B, PSMD2, PPP1R12A, ITIH1, PLTP, C2, AFP, LAMA5, SBDS, SELENOF, PDIA6, ACAA1, ARPC3, TSKU, TFF1, NEO1, MGA, ARPC5, G6PD, FERMT3, CD209, ANXA7, EPHB2, CHID1, ERP29, GREM1, CNTFR, WASF2, ENPP2, SAA1, PRG2, RCN1, DRC11, MEGF9, P4HB, TPM3, CGB1, HMCN1, AHSA1, DUS3L, TPM2, VSIG4, CR2, ATL2, ACSS2, PPM1F, STX11, LXN, CALD1, ASAP1, RAB10, SERPINA1, GFRA2, FN1, PCSK6, PSG4, GSTP1, STRAP, CHST3, PZP, CLSTN3, C1QA, RSBN1, GLDN, GSTM1, FAT4, FN3K, SYCN, FAM3C, SNX1, COPS4, PROCR, GSTA1, VASP, QDPR, JAML, EFNB1, PLEK, ADH1B, PAMR1, WDR87, INO80, PHF20, ERVMER34-1, BLVRB, LSR, BAZ2A, CD93, LDHB, CAP1, SCRN1, INHBE, PSME2, MYLK, NCAM2, CNDP1, LASP1, PPIG, LECT2, PIGR, IPO5, TFF3, ISLR, RSU1, NBL1, KIT, OSMR, DNPH1, GSTM3, AP1G1, BLMH, COPG1, THBS4, PYGB, MED1, HBG1, CAVIN2, VWF, CYP21A2, PAK1, AMPH, PTBP1, HTRA1, TAF3, APOA4, PRDX6, AGRN, LTBP1, LSAMP, MMRN1, ARCN1, DSC3, CKAP5, GP6, PRL, FKBP3, MGAT1, CD55, ANXA4, APOH, PEBP4, NAGPA, SCARF2, NMT1, UBA7, APOA5, CAMP, EEA1, DBNL, DCD, ISOC1, ALDOA, SCG3, PTX3, EEF1A1, PILRA, NKTR, AZGP1, GGH, LIPC, ACOT7, MPI, CCL5, KLKB1, PIP, CIRSR, BIN2, LAMA3, MYH10, ANXA5, LBP, OLA1, PDIA5, STIP1, LTBP4, NRP1, GALM, ALDOB, CTSG, AMY2B, SULF2, HGFAC, SPAG1, RAP1A, STK24, EFNA1, CSPG4, CRKL, OXSR1, PPIC, DMKN, FLNC, CUTA, NPTX1, GMPR, COTL1, CNTN3, FGFR4, FKBP4, CNPY3, ESAM, RAC1, GPX4, CFHR4, CNPY2, CPNE3, CD109, LAMB1, PODXL, PRPS1, CFHR3, ENPP1, PPM1A, ILF3, AOC1, FAT1, FGL2, EXT2, MYOM3, F13B, LHPP, TEK, PRDX2, FCN1, GRAP2, LALBA, CD58, MASP2, EXTL2, AMBP, EPHA4, OMD, HPSE, APLP2, IGFBP5, FHOD1, C1S, APOC1, PSG9, DAG1, LAMB2, ALCAM, FCGBP, PTPRD, MSH2, RAB1A, GSTO1, GGT7, TXNRD1, PTPRJ, SEPTIN7, ASAH2, OLFM2, CBLN1, VCL, FDPS, ARF4, ANXA2, NTM, PRSS8, TREH, PARP1, PLOD3, NUCB2, TPD52L2, TNIK, LAMC1, SEMG1, F11R, ACTN4, GMFG, ZYX, THBS3, PCSK9, EIF3A, THSD1, RAP1B, LCP2, PLD3, LEAP2, PI16, ACLY, DENR, KIFAP3, LMNB1, NRBP1, GMFB, PGM3, COMP, GANAB, MAP1A, STC2, IGFBP2, LMAN2, FABP1, MESD, ERAP1, TIMP1, COPB1, PHIP, NPR1, CDC37, MERTK, CFHR5, GNPTG, BTD, SULT1A1, SKAP2, PDCD6, REG1A, LMNA, CADM1, PECAM1, SERPINA3, CCT6A, DLD, EEF1G, MYH7, SEMG2, SDK1, PARK7, SIAE, NUDT3, QSOX2, GDF2, FABP9, MYOC, PGS1, STMN1, STOM, BASP1, PRDX5, ARPC2, APMAP, COCH, MET, KIF2A, PLCB3, CD44, SNX12, SIRPA, APOB, GGT1, LZIC, FBLN2, MYL6, PLOD1, OLFM1, PRAP1, CRP, THBS2, FBLN7, SIL1, SPP2, GSTK1, PRG4, POTEF, IL1R2, CLIC4, TLN1, IGF1, OIT3, TRIP10, SERPINF2, ECM1, MRC1, CRYL1, SUSD5, FCMR, CAB39, COPB2, LRBA, HBB, IGFBP3, TTC38, TGM3, MFAP4, CRHBP, EGFR, GNS, PEBP1, RGS10, IAH1, IGFBP4, UBA6, FSTL3, PRSS2, ORM1, MGLL, MGAT2, MANF, DPP3, FCRL5, ACTN1, PTK7, CDC42, NCK1, KNG1, TFRC, SNX2, GHR, CHIT1, RASA3, IL6R, CSN2, CD151, POSTN, PYM1, VPS35, CSF1, GLRX3, BMP1, FLT3, CEMIP, BRD3, HPD, PSG6, C1QC, CFHR1, DKK3, RELN, NEXN, FBLN1, STAT3, SERPINB2, TAOK3, ERP44, ARPC4, MIA3, LY6D, GGCT, PGM2, PLEC, HSPB1, LYVE1, TPP2, NUTF2, PSG2, ROBO1, DMBT1, TBCA, BOLA2, PTPRS, ARF1, ROR1, PRUNE1, HINT1, GIPC3, HMCN2, CCL14, DPP4, CCL16, B3GALT4, GLIPR2, STAT1, NTRK3, DCTN2, LRP1, XPNPEP1, GPX1, ANK1, STX7, TRAPPC14, HDHD2, LCN2, STK4, ICAM1, RGCC, PSME1, NPTXR, ANXA6, TRHDE, KPNB1, NID1, LUM, PXDN, VNN1, CNTN4, TPM1, SCFD1, VGF, WDR44, PGM1, NME1, SLC26A3, BOC, GRN, SLC25A6, UBE2N, CD99, PROS1, QSOX1, UBE2K, XPO1, CCS, CD276, PTPRG, CLN5, SVEP1, GPNMB, CSRP1, MASP1, C4BPA, MRC2, HK3, PFDN5, SERPINA10, CCL21, CDH11, CALU, TNXB, POTEJ, TIE1, OTUB1, SMPDL3A, PSMD9, COL4A5, CDV3, COASY, ARRB1, PTPRK, GPC1, IGFBP6, CD9, VPS29, AMD1, UBAC1, TSTD1, TFPI, SND1, PTMA, PVR, APOC3, SUMF2, NOTUM, SLPI, MRI1, CTSA, AHSG, SDC1, NUDT5, CETP, MANBA, IDS, FCN2, ABI3BP, PPIB, TMOD3, GAA, PABPC1, CUL2, UBA3, GSX1, LYPD3, HBD, CD300LG, BROX, UCHL3, ICAM3, FGL1, PSMD3, HEG1, MARCO, HRG, C1orf56, PLIN3, NKAPL, CASP6, ST14, SHBG, VPS4B, APOF, SCARF1, SKP1, APOC2, ROCK1, MEPE, ST6GAL1, NRCAM, PMVK, FAS, ARSA, ADH1A, PSG11, ZG16, WDR1, CAND1, HSPA5, ATF6, MLEC, PDIA3, TJP2, UBE2O, ERAP2, CNDP2, ATRN, SFTPD, APOM, RAB6A, MMRN2, TYRO3, LAIR1, C1QB, DOK2, FLNA, SNED1, PPBP, TBCB, NENF, CSH1, CILP, RAB2A, MTPN, TKFC, PHPT1, RTCA, HUWE1, PAFAH1B1, DDTL, ARHGAP45, MAP1B, HEXB, CASP3, C6orf58, RECK, CYB5A, MMP9, REG3A, MSMB, IGLL1, PYGL, ICOSLG, SFRP4, APOE, FBN2, PON1, MAPK1, SYNC, SNX3, GLOD4, PDGFD, PLD4, PCBP2, C4BPB, VEGFD, PLCG2, DPP7, NCK2, FCAMR, GPX3
Column: pone.0294603.s001.xlsx-Supp_Table_1-Protein

Genes (368): GANAB, HMCN2, DKK3, ICAM1, FHL1, PEPD, CD44, SIRPA, PLIN3, ARRB1, BMP1, PTPRS, LBP, SERPINA10, RECK, IMPA1, HEXB, F13A1, PGAM1, MANF, ERP29, CSF1, PTPRF, PMEL, PDIA3, SAA2, GALNS, ECM1, DSG2, ANXA5, NEO1, MCAM, SERPINF2, CD109, ARPC5, IGF2, ABCD2, NELL2, EPHB4, SAA1, CD248, AZGP1, EEF2, AOC3, ASPG, ACE, C1QC, PPP2R1A, ACAA1, CFHR5, EXT2, TPM4, PPIA, BLMH, CRP, PYGB, PDIA4, TGFB1, APOA4, DEFA1, PON1, MOB1A, AP1B1, TBCA, OMD, ISLR, ZYX, C4BPA, EGFR, SERPINF1, MMRN1, PXDN, CFB, C1QA, APOH, MEGF8, DUS3L, SEPTIN7, PARVA, KNG1, ACTB, MYG1, CNTN4, CILP2, SHBG, CSK, QSOX1, EPHA4, FN1, FGFR1, UBA1, DBNL, PEBP4, PPP1CA, PI16, PTPRJ, DAG1, TPM1, TFF3, ROCK2, PROC, PLEK, LIMS1, LTBP2, NRP2, EPHA1, ENPP2, APOA1, THBS3, C1S, MIF, P4HB, LAMB2, NCAM1, LRP1B, AHSG, ARPC2, DSC3, LDHB, EEF1G, GGH, LZIC, SPAG1, SMPDL3A, APLP1, NME1, LRRN1, GMPR, FCRL5, TKT, MERTK, PTPRB, TRHDE, CD93, PPIB, C1QB, IGFBP4, EHD3, OLA1, POSTN, CNDP1, ATRN, STIP1, HBD, PAFAH1B1, ISOC1, PPBP, LRP1, PARK7, GSTO1, GOLM1, CD14, SUMO2, MASP2, CD58, PROCR, CALD1, CAMP, APOC3, RAB1A, CAP1, HGFAC, ITIH4, ARPC4, VCAN, CPN2, MMRN2, RAP1A, TBCB, EXT1, PCBP1, SRGN, SCN2A, RAB10, CNTN1, ROBO1, LAMP1, IGF1, NUCB2, WDR44, TFRC, NOMO1, SNED1, HNRNPK, PDIA6, SND1, PEAR1, GP6, FAM3C, EXTL2, CLIC4, ARF1, OIT3, VWF, BTD, CNN2, PRDX6, S100A6, TIMP2, COTL1, FBN1, ENPP1, UBE2N, COMP, SAA4, CNDP2, TIE1, CR1, MRS2, WDR1, OLFM2, IGFBP5, VSIG4, GSTP1, AMBP, IPO5, G6PD, C4BPB, DOK2, MYDGF, LAMB1, FLNA, ILK, HEG1, SDK1, CLIC1, ICOSLG, FERMT3, QSOX2, HAGH, CAPZB, MSH2, ITIH2, CSF1R, SDC1, IGFBP6, PRDX5, FBLN1, HRG, ERVMER34-1, LAMA2, MGAT1, PROZ, MTPN, ROBO4, PA2G4, FBLN2, MET, FCN2, LSAMP, PECAM1, GPNMB, SERPINA3, TIMP1, ACTA1, F13B, KLKB1, PARVB, ARPC3, PODXL, DPP7, SPON1, CBLN4, SEPTIN5, PTPRG, TLN1, NEGR1, TPP2, CAVIN2, MASP1, BTK, KPNB1, CBR1, MGP, TNXB, LDLR, LYPD3, CNTFR, OSTF1, LDHA, MYOC, CR2, PYGL, SELENOP, TSKU, MRC1, LYVE1, PSME1, ABI3BP, IL1R2, EPHB2, GRB2, GAS6, VASP, CDON, NTM, ITIH1, CAND1, DSC1, GREM1, NPTXR, PTGDS, ACTN4, CETP, CHAD, NEXN, RSU1, ACTN1, VCL, MESD, MARCO, PDE5A, CSPG4, CALR, FDPS, THRB, BCAM, CILP, SBSN, INHBC, CPT1C, LCN2, LMAN2, MEGF9, MRC2, DNM1L, GNPTG, RAP1GDS1, FGL1, LTBP4, PGK1, IGFBP3, CNTN3, HBB, GMFB, TPM3, FSTL1, CD55, PON3, ANXA3, C1R, KIT, BIN2, CSRP1, CD59, NCAM2, HABP2, ALDOA, LUM, FCN1, VNN1, CADM1, ICAM3, THBS4, DPP4, VASN, HPSE, TPM2, POTEJ, ALCAM, CYCS, SLC25A6, OAF, RGS10, EHD1, ITIH3, MMP2, FETUB
Column: pone.0294603.s001.xlsx-Supp_Table_2-Sig_Proteins

Genes (89): SHBG, BTD, ICOSLG, C1QA, FN1, PPBP, MRS2, PTPRG, CR2, HRG, ITIH4, IGFBP6, C4BPB, SERPINA3, EEF2, VWF, LYVE1, CFB, APOA4, LBP, AHSG, CD248, CNDP1, CNTN1, APOA1, LDHB, VASN, GGH, MASP1, TIMP1, C1QB, FETUB, NCAM1, ITIH1, ITIH3, FBLN1, APOC3, WDR1, HBB, DPP4, GREM1, LUM, ERVMER34-1, PROC, MCAM, CRP, HABP2, LAMB1, QSOX1, PTGDS, P4HB, THBS4, APOH, PI16, IGFBP3, SAA1, KLKB1, TLN1, TKT, SERPINF2, AMBP, SCN2A, PROCR, CPN2, MMRN1, KNG1, PROZ, F13B, TPM1, THRB, SELENOP, C1S, HGFAC, PDIA3, C4BPA, C1R, DEFA1, ZYX, FCN2, HPSE, SERPINF1, SLC25A6, C1QC, SAA2, ITIH2, CD44, TNXB, SAA4, ATRN
Column: pone.0294603.s001.xlsx-Supp_Table_4-Unnamed_0

Genes (52): TNXB, ITIH4, ITIH2, KNG1, ICOSLG, SAA2, ZYX, GGH, WDR1, PROC, MRS2, MASP1, PROCR, CFB, LBP, HGFAC, SLC25A6, SAA4, PROZ, SERPINA3, SAA1, CR2, APOH, TPM1, PI16, BTD, ITIH3, PTGDS, FETUB, HRG, MCAM, APOA4, IGFBP3, AMBP, SELENOP, SHBG, THBS4, SERPINF1, FN1, IGFBP6, QSOX1, LUM, GREM1, AHSG, CD248, F13B, CNTN1, HABP2, ERVMER34-1, HPSE, ATRN, CRP
Column: pone.0294603.s001.xlsx-Supp_Table_4-Unnamed_5

Genes (164): ZYX, CD58, ATRN, MYDGF, CILP2, PEBP4, MYOC, SLC25A6, FCN1, DUS3L, PSME1, CNTN4, ROBO4, TIMP2, FAM3C, SPON1, LRP1, TRHDE, BTD, COTL1, WDR1, NUCB2, EGFR, GAS6, LDHA, GREM1, TNXB, EPHA1, CD109, FGL1, ERVMER34-1, PARK7, QSOX2, DAG1, CALD1, ARPC5, GGH, ILK, HRG, IGFBP5, QSOX1, HEG1, LBP, SERPINA3, CETP, ENPP1, SAA1, LTBP4, SNED1, SAA2, MANF, MERTK, SDK1, DKK3, HMCN2, SAA4, ISLR, PI16, MEGF9, LUM, FHL1, CFB, BCAM, MGP, OAF, PTGDS, APLP1, PPIA, CD248, MMP2, PTPRF, HPSE, ITIH2, FBN1, SELENOP, CR2, TIE1, SERPINA10, NTM, MRS2, CSF1R, ITIH4, SERPINF1, PTPRS, CNTN1, ICAM3, CHAD, EPHB2, ERP29, LTBP2, LRRN1, LSAMP, ROBO1, KNG1, F13B, ALDOA, MET, MESD, TPM4, IL1R2, THBS3, CILP, RECK, ACTA1, PROC, VNN1, FBLN2, GPNMB, HEXB, NPTXR, PROCR, MSH2, AHSG, OMD, OLFM2, TSKU, EPHB4, ICOSLG, PDIA4, HABP2, PPIB, FN1, PYGL, ITIH3, HGFAC, CSF1, MASP1, MRC1, PGK1, STIP1, EXT2, MRC2, CNTN3, NEO1, GOLM1, MCAM, SMPDL3A, CRP, COMP, PROZ, PMEL, FETUB, ACE, ISOC1, PEAR1, IGFBP3, RAP1A, HAGH, IGFBP6, EXTL2, NEGR1, SHBG, CYCS, TPM1, CSK, APOH, THBS4, IGF2, LAMB2, AMBP, APOA4, CD93, CD55, SBSN
Column: pone.0294603.s001.xlsx-Supp_Table_5-Sig_at_8

Genes (283): HBD, NEXN, KNG1, HABP2, LRP1B, ITIH2, LRRN1, CBLN4, CD248, PECAM1, EEF2, CSF1R, SMPDL3A, GP6, CILP2, FBN1, PPIB, F13B, CLIC1, DSC3, NPTXR, GNPTG, LDLR, LSAMP, TSKU, LYVE1, FGFR1, TBCA, CALD1, ICAM3, THBS4, CSF1, CYCS, TFF3, VASN, FBLN2, NELL2, ECM1, EPHA1, NEO1, MEGF9, MANF, CHAD, PEBP4, CNTN4, NUCB2, PEPD, BMP1, PON3, ARPC2, LDHA, C1QC, DSG2, TRHDE, MOB1A, LAMP1, NOMO1, ACTA1, CRP, DUS3L, DNM1L, HGFAC, SPON1, MRC1, PTPRJ, MMRN1, ISLR, LYPD3, NEGR1, PARVB, FHL1, STIP1, RAP1GDS1, ITIH1, CAVIN2, PLEK, SPAG1, CD59, GSTP1, TIMP1, EGFR, CNTN3, RGS10, BTD, THBS3, OLFM2, TPM4, PARK7, KLKB1, GPNMB, NCAM1, CD58, CNTN1, UBE2N, IGFBP3, OMD, EPHB2, IGF2, BCAM, HRG, FAM3C, CILP, EHD3, CNN2, MESD, IGFBP6, SRGN, CSPG4, VASP, ANXA3, ITIH3, DAG1, FETUB, GREM1, LUM, SBSN, APLP1, FCN1, TLN1, ATRN, TIE1, SAA4, FCRL5, PROCR, GALNS, SAA1, CAP1, MYOC, CAPZB, ENPP2, HEG1, SHBG, IGFBP4, ROBO4, PTPRB, TIMP2, ISOC1, PDIA6, AMBP, KIT, APOH, PODXL, CD55, ALCAM, TKT, ZYX, NRP2, IL1R2, COMP, LAMA2, MYDGF, DKK3, SERPINA3, NTM, PYGL, PROC, ICOSLG, CALR, C1S, MGP, CD14, LTBP2, ILK, SERPINF1, PEAR1, CPT1C, CDON, ACE, GSTO1, F13A1, CR2, ROBO1, MASP1, SNED1, CD93, ARPC3, APOA4, ABI3BP, FN1, PI16, FERMT3, PROZ, PDIA4, VCL, ARPC5, PPIA, EXT2, NCAM2, DEFA1, MTPN, LAMB1, GAS6, FCN2, EXTL2, MERTK, LTBP4, SELENOP, PTPRS, TBCB, TNXB, CR1, QSOX1, MEGF8, DSC1, OSTF1, MRC2, GOLM1, PDIA3, SAA2, ANXA5, SDK1, PRDX6, C1QB, HPSE, SERPINF2, CNDP1, AHSG, ERP29, IGF1, PGK1, AZGP1, GGH, MET, CNDP2, RECK, GRB2, C1QA, PTGDS, TPM1, ENPP1, HEXB, CSK, TPM3, DPP4, CADM1, HBB, RSU1, EPHA4, PYGB, PTPRG, FGL1, COTL1, C1R, EPHB4, MIF, OAF, MRS2, WDR1, CD109, LRP1, THRB, PMEL, HMCN2, RAB1A, SIRPA, PA2G4, G6PD, MASP2, ASPG, MMP2, MMRN2, EXT1, CD44, CLIC4, SCN2A, CETP, ALDOA, VNN1, PPBP, IGFBP5, MSH2, FBLN1, LBP, MCAM, CPN2, PSME1, POSTN, PTPRF, TPM2, SLC25A6, LAMB2, EEF1G, FSTL1
Column: pone.0294603.s001.xlsx-Supp_Table_5-Sig_at_17

Genes (231): NCAM1, CD109, APOA1, SAA4, DEFA1, HRG, PPIB, C1QA, ALCAM, ICOSLG, PYGB, NPTXR, APOH, OMD, APLP1, CR2, NUCB2, TIMP2, EGFR, G6PD, FGL1, THRB, PTPRS, IGFBP5, HGFAC, PPIA, MYG1, HEXB, EXT2, ENPP2, MASP1, CNDP1, LBP, DSG2, PROC, GPNMB, SDK1, ISLR, MGAT1, STIP1, APOA4, CADM1, DKK3, CD248, C1QC, ENPP1, CSF1, CSPG4, GSTO1, CNDP2, MESD, BCAM, MANF, VASP, C1S, SHBG, SAA2, SERPINA3, MEGF9, CAVIN2, SLC25A6, C4BPB, PON3, ARPC5, ITIH1, TRHDE, ITIH2, ILK, FAM3C, FBN1, CNTN4, CD44, PGK1, TPP2, IGF2, S100A6, MRC2, IGFBP6, CD93, F13A1, SELENOP, CNTFR, PROCR, LSAMP, FSTL1, KNG1, PON1, FHL1, ABI3BP, ATRN, HEG1, ZYX, GOLM1, PODXL, F13B, IGF1, CD58, PEPD, MMP2, SAA1, CILP2, INHBC, SPON1, GALNS, FETUB, MERTK, COMP, BTD, EXTL2, CPT1C, LTBP2, SERPINF2, CNTN1, QSOX2, NEGR1, LRRN1, CSK, ROBO4, EPHB2, ISOC1, CD59, AHSG, PSME1, WDR1, GNPTG, CALD1, PDIA3, PI16, RECK, THBS4, EPHA1, PDIA6, OSTF1, QSOX1, FN1, ITIH3, EHD3, PARVB, LDHA, ECM1, MEGF8, NEO1, CAP1, ICAM3, LAMB2, EPHA4, SBSN, HMCN2, LUM, C1R, POSTN, TFF3, OAF, MRC1, SNED1, DSC1, PTPRG, PTPRJ, CNTN3, CSF1R, PROZ, ALDOA, LAMP1, MRS2, FGFR1, NELL2, NCAM2, LTBP4, CALR, MCAM, EEF2, CD55, ROBO1, FBLN1, ACE, PEBP4, CBLN4, BMP1, GAS6, ERP29, LRP1, AMBP, MET, KIT, HAGH, PMEL, PECAM1, CFHR5, MGP, KLKB1, EXT1, C4BPA, DPP4, MSH2, LDLR, TNXB, LAMB1, PTPRB, CHAD, IGFBP3, FCRL5, PDIA4, CPN2, HPSE, DAG1, LYVE1, SERPINF1, PYGL, TPM1, CETP, FCN2, TPM4, GREM1, TIMP1, OLFM2, TIE1, PTGDS, THBS3, CILP, FCN1, AZGP1, COTL1, TKT, FBLN2, PEAR1, MYOC, CRP, VNN1, NTM, MMRN2, MOB1A
Column: pone.0294603.s001.xlsx-Supp_Table_5-Sig_at_26

Genes (249): ISLR, KPNB1, VWF, G6PD, PSME1, LBP, CD109, EPHB2, TPM2, RGS10, DEFA1, RAB10, FERMT3, CNTN3, SND1, GSTO1, ERP29, VASP, ACTN1, TGFB1, APOC3, PROCR, SELENOP, MYDGF, NTM, FGFR1, AMBP, LMAN2, IGF2, SRGN, NME1, MRC1, CBR1, OIT3, PGK1, IMPA1, TIMP2, NCAM2, PROZ, IGFBP5, NEGR1, STIP1, EHD1, FGL1, LRRN1, ZYX, TBCB, HEG1, KIT, CRP, PGAM1, HRG, MANF, CAMP, SAA1, ARPC3, NEXN, MCAM, GMFB, MMRN1, C4BPA, NPTXR, HBD, TLN1, PI16, CD58, APOA4, PAFAH1B1, ALDOA, PPP2R1A, TBCA, EXTL2, IPO5, AHSG, ATRN, PODXL, WDR44, DNM1L, LTBP4, LCN2, PARVB, CR2, OLA1, HNRNPK, DBNL, PPIA, COTL1, AOC3, NUCB2, SERPINA10, LIMS1, MRS2, CALR, MASP1, RAP1GDS1, TPM3, WDR1, PROC, GPNMB, PCBP1, MARCO, CFB, ITIH1, SAA2, CSF1, OSTF1, PLIN3, INHBC, CNDP1, VSIG4, PON3, FN1, MMP2, SERPINA3, ANXA5, EGFR, DOK2, TPP2, ARPC4, MYOC, UBA1, GANAB, PYGB, ITIH3, PDIA4, TIMP1, CHAD, MOB1A, PMEL, CNDP2, BTD, GSTP1, PEBP4, FHL1, F13B, AP1B1, HPSE, OLFM2, SNED1, CD93, COMP, LZIC, MIF, CSK, RAP1A, FCN2, SERPINF2, ICAM1, LDHA, ACTN4, ICOSLG, EPHA1, CNTN1, ACTA1, OMD, EEF1G, PARVA, GOLM1, TKT, C4BPB, TRHDE, SUMO2, PON1, HGFAC, CFHR5, PLEK, PA2G4, CLIC4, FCN1, SERPINF1, CAND1, ARPC5, CAPZB, ROCK2, PPP1CA, MESD, ACTB, GRB2, ITIH2, CLIC1, KLKB1, ACAA1, PARK7, ARPC2, FBN1, VCL, PRDX5, NCAM1, EEF2, GREM1, CNTN4, CD59, P4HB, SDC1, PDIA6, LUM, ISOC1, DUS3L, CALD1, CAVIN2, PXDN, LDHB, PPIB, APOA1, GMPR, MGAT1, TPM4, CD55, ARF1, BTK, SLC25A6, ILK, EHD3, APOH, ABCD2, BLMH, RAB1A, SAA4, SPAG1, RSU1, S100A6, PTPRS, MRC2, FLNA, CAP1, GP6, VCAN, MGP, CPN2, TPM1, NEO1, CYCS, LSAMP, POTEJ, BIN2, ANXA3, PYGL, QSOX1, DPP7, CNN2, FDPS, ARRB1, TFRC, IGFBP3, PDE5A, PDIA3, KNG1, LYVE1, CSRP1
Column: pone.0294603.s001.xlsx-Supp_Table_5-Sig_at_52

Genes (66): WDR44, AOC3, IMPA1, BLMH, CAMP, TFRC, ABCD2, RAB10, FDPS, SND1, P4HB, ICAM1, BIN2, PPP2R1A, PXDN, SUMO2, PARVA, GMFB, APOC3, KPNB1, EHD1, GMPR, PGAM1, CSRP1, VCAN, IPO5, TGFB1, LMAN2, UBA1, SDC1, VWF, LDHB, MARCO, AP1B1, OLA1, PPP1CA, ACTN1, POTEJ, CAND1, BTK, PDE5A, DBNL, LZIC, ACAA1, PLIN3, NME1, LIMS1, ACTN4, ARPC4, PRDX5, VSIG4, SEPTIN7, ACTB, GANAB, FLNA, HNRNPK, PCBP1, ARF1, PAFAH1B1, LCN2, ROCK2, OIT3, DOK2, ARRB1, CBR1, DPP7
Column: pone.0294603.s001.xlsx-Supp_Table_6-Protein

Genes (264): SKAP2, SNX6, SLC26A3, APOL1, GREM1, PEF1, LZIC, APOA4, HPRT1, LAIR1, PPP1R12A, XPO7, PTPA, CFHR1, BRD3, PGAM1, TPM1, SUSD2, GGT7, COPS6, CLN5, APOB, PEA15, ATL2, STMN1, UBA7, CFHR4, BHMT, FN1, REG3A, ADH1A, ERAP2, ESAM, BTK, TXNL1, THSD1, STAT1, CYP21A2, APOM, SIAE, LAMA4, DBNL, MANBA, CUTA, VEGFD, PABPC1, HPSE, CD9, BLVRB, LCAT, ICOSLG, PRDX5, APEH, RIDA, EPHB4, CAMP, IST1, IGFBP3, ZG16, CFHR3, SPP2, PSMD9, PAK1, PDIA4, RAB7A, FSTL3, ACY1, LYVE1, TKFC, EEF1A1, UBAC1, TSN, MYLK, FABP4, PDGFD, CD14, PCDH1, HEXB, MPI, AOC3, CCN2, KNG1, ABI3BP, RAP1GDS1, BST1, GALNS, CRYL1, CNST, PFDN5, APOE, ADH5, SIL1, NRP1, SDK2, FLNC, ANXA7, SAA4, SERPINF1, PGM3, GKN1, NBL1, CRP, LEAP2, OTC, CRHBP, ANXA4, SNX2, IDS, SNX12, CDV3, FLII, PZP, MMP3, CPNE3, PKD1, ALDOB, HGFAC, MUC1, TFPI, NQO2, RAB14, TAF3, NRCAM, NCAN, MASP1, CEMIP, PRSS8, NTM, RAB10, IGFBP5, UBA6, PRDX4, HDHD2, GSTO1, CBLN1, COASY, BZW1, PSMD2, CHAD, SUSD5, ILF2, CFHR2, CTSA, FABP5, EXT1, VPS29, ST14, SMPDL3A, PMVK, NAGK, THOP1, FMOD, CD248, EIF3B, S100A6, SPON1, HPCA, TRIP10, CSK, MEGF9, NUCB2, ACE, APOD, CLIC4, C1QA, SAA2, LSR, MYOC, SUMF2, SPAG1, MCTS1, PTK2, FHL1, CD109, LEPR, IGF1, CHST3, ITIH5, THBS2, CD99, ADA2, CCL16, ABCD2, CIRSR, BTD, CADM1, IGLL1, PGK1, F13B, GAA, ARPC3, NUDT5, GDF2, AMPH, OMD, AHSG, PTBP1, CHIT1, SCRN1, MSMB, FBN2, EHD1, GLOD4, PPIA, MCAM, TPT1, TYRO3, SKP1, FKBP3, DSC1, APOC4, GMFB, GPC1, COPB1, CFHR5, RCN1, IGFBP6, SIRPA, UFC1, F13A1, GNPTG, C1QB, TAOK1, DNER, GALT, KLK6, UBA1, CETP, LRP11, COPB2, PEBP1, TFF2, LRBA, ARPC5, NCK2, ANK1, CD177, DPP3, ABI1, PRG3, SNX3, COPA, RGCC, GGT5, APOC1, ERAP1, DCTN2, CAND1, SBDS, MANF, MMRN1, C1orf56, CDH11, SAA1, POTEJ, TAOK3, PA2G4, FGFR4, SFTPD, ITIH3, ISLR, TBCA, APMAP, L1CAM
Column: pone.0294603.s001.xlsx-Supp_Table_7-Protein

Paper: PMC10903915
